Source: Rummagene, which extracts columns of genes from supplementary tables. Genes are given as human symbols even where the study used another organism, and not in the table's order.

Genes (1535): ABHD14B, ABI2, ABL1, ACD, ACIN1, ACLY, ACTL6A, ACTN4, ACTR8, ADAR, ADARB1, ADD1, ADI1, ADIRF, ADK, ADPRS, ADRM1, AFDN, AFF4, AGL, AHDC1, AK6, AKAP17A, AKAP8, AKAP8L, AKIRIN2, AKR1B1, AKT1, AKT2, ALAS1, ALDH1A3, ALYREF, AMMECR1, ANAPC2, ANKRD12, ANKRD17, ANLN, ANP32A, ANP32B, ANP32E, ANXA1, ANXA11, AP5Z1, APEX1, API5, APLF, APTX, AQR, ARB2A, ARFGEF1, ARGLU1, ARHGAP22, ARHGAP35, ARHGEF5, ARID1A, ARID1B, ARID2, ARIH2, ARMC8, ARNT, ARPC2, ARRB1, ASF1A, ASH2L, ASPSCR1, ATAD2, ATE1, ATF1, ATF7IP, ATM, ATN1, ATP6V1C1, ATR, ATRIP, ATRX, ATXN1L, AURKAIP1, AURKB, BABAM1, BAG6, BANF1, BANP, BAP1, BAZ1B, BAZ2A, BBX, BCAS2, BCCIP, BCL9L, BCLAF1, BICRA, BIRC2, BLM, BLZF1, BMP2K, BMS1, BNC2, BNIP3L, BOD1L1, BOP1, BPTF, BRAT1, BRCA1, BRCA2, BRCC3, BRD1, BRD2, BRD4, BRD7, BRD8, BRD9, BRIP1, BRIX1, BRMS1L, BTAF1, BUB1, BUB3, BUD13, BUD23, BYSL, C12orf57, C19orf47, C1orf52, C5orf24, C7orf25, C9orf78, CABIN1, CACTIN, CACYBP, CAD, CAND1, CAPG, CARM1, CBLL1, CBX1, CBX3, CBX4, CBX5, CBX8, CC2D1B, CCAR1, CCAR2, CCDC12, CCDC137, CCDC51, CCDC86, CCDC97, CCND1, CCNH, CCNK, CCNT1, CD2BP2, CDC20, CDC27, CDC34, CDC40, CDC5L, CDC73, CDCA2, CDCA7L, CDK1, CDK12, CDK13, CDK2, CDK2AP1, CDK4, CDK5, CDK6, CDK7, CDKL5, CDKN1A, CDKN1B, CDKN2AIP, CDYL, CEBPB, CEBPZ, CELF1, CENPB, CENPC, CENPF, CENPU, CERT1, CFAP20, CGGBP1, CHAF1A, CHAF1B, CHAMP1, CHCHD1, CHD1L, CHD2, CHD4, CHD8, CHD9, CHMP7, CHTF18, CHTF8, CHTOP, CHUK, CIAO2B, CIC, CIRBP, CIZ1, CLCN7, CLIC3, CLK1, CLNS1A, CLP1, CLSPN, CMPK1, CMTR1, CNDP2, CNOT7, COIL, COMMD1, COMMD10, COMMD5, COMMD8, COMMD9, COPRS, COPS3, COPS4, COPS5, COPS6, COPS7A, COPS7B, COPS8, CPNE1, CPNE3, CPSF1, CPSF4, CPSF6, CPSF7, CRABP2, CREB1, CREB3L2, CREBBP, CRKL, CRTC2, CSE1L, CSNK1D, CSNK2A1, CSPG4, CSTF1, CSTF2, CSTF2T, CSTF3, CTBP1, CTCF, CTDP1, CTNNBL1, CTR9, CUL1, CUL2, CUL4B, CUX1, CWC22, CWC25, CWC27, CXXC1, DAG1, DAPK3, DAXX, DAZAP1, DBNL, DBR1, DCAF1, DCAF13, DCAF6, DCAF7, DCK, DCPS, DDB1, DDB2, DDI2, DDX1, DDX17, DDX18, DDX20, DDX21, DDX23, DDX39B, DDX41, DDX42, DDX46, DDX5, DDX55, DEK, DERA, DGCR8, DGKZ, DHX15, DHX16, DHX36, DHX38, DHX8, DHX9, DIMT1, DIS3, DKC1, DLD, DLST, DMAP1, DNAJB1, DNAJB4, DNAJB6, DNAJC7, DNAJC8, DNAJC9, DNM1, DNMT1, DNTTIP1, DNTTIP2, DOCK1, DOCK10, DPF2, DPF3, DPY30, DR1, DRG1, DTX3L, DUSP10, DUSP11, DUSP12, DUSP23, DUSP3, DUT, DVL2, E2F4, E4F1, EAPP, EBNA1BP2, ECD, ECSIT, EDC4, EDF1, EED, EEF1D, EEF1E1, EFTUD2, EHMT1, EHMT2, EIF1AD, EIF4A3, EIF4E, EIF4EBP1, EIF5A, EIF6, EIPR1, ELAC2, ELAVL1, ELF1, ELL, ELL2, ELOA, ELP1, ELP2, ELP4, EMSY, ENG, EP300, EP400, EPB41, EPB41L2, EPC1, ERBIN, ERCC1, ERCC2, ERCC3, ERCC4, ERCC5, ERF, ERGIC1, ETS1, EWSR1, EXOSC10, EXOSC2, EXOSC3, EXOSC4, EXOSC7, EXOSC9, EYA3, EZH2, FADD, FAF1, FAHD1, FAM107B, FAM114A1, FAM193B, FAM32A, FAM50A, FANCD2, FANCI, FARSB, FBXL17, FBXO38, FBXO7, FEM1B, FEN1, FERMT2, FGF2, FIP1L1, FKBP4, FKBP5, FLII, FNBP4, FOSL1, FOSL2, FOXC2, FOXJ2, FOXK1, FOXK2, FOXP1, FUBP1, FUS, FYTTD1, GABPA, GABPB1, GADD45GIP1, GATAD1, GATAD2A, GATAD2B, GATD1, GCC2, GCFC2, GEMIN4, GEMIN5, GEMIN6, GEMIN7, GET3, GID8, GINS3, GINS4, GLI2, GLO1, GLRX2, GLYR1, GMEB1, GMEB2, GMIP, GNL3, GORAB, GOSR2, GOT1, GPATCH11, GPATCH4, GPKOW, GPN1, GPS1, GPS2, GRB2, GRWD1, GSDMD, GSK3B, GSS, GSTCD, GTF2A1, GTF2A2, GTF2B, GTF2E1, GTF2E2, GTF2F1, GTF2F2, GTF2H1, GTF2H2, GTF2H3, GTF2H4, GTF2I, GTF3C1, GTF3C2, GTF3C3, GTF3C4, GTF3C5, GTF3C6, GZF1, H1-0, H1-1, H1-10, H1-4, H1-5, H2AX, H2AZ1, HABP4, HASPIN, HAT1, HCFC1, HCFC2, HDAC1, HDAC2, HDAC3, HDAC5, HDGF, HDGFL2, HDGFL3, HEATR3, HECTD1, HEXIM1, HINT1, HIRIP3, HLTF, HMG20B, HMGA2, HMGB1, HMGB2, HMGCS1, HMGN1, HMGN2, HMGN3, HNRNPA0, HNRNPA1, HNRNPA2B1, HNRNPA3, HNRNPAB, HNRNPC, HNRNPD, HNRNPDL, HNRNPF, HNRNPH1, HNRNPH2, HNRNPH3, HNRNPK, HNRNPL, HNRNPM, HNRNPR, HNRNPU, HNRNPUL1, HNRNPUL2, HOXB5, HOXB6, HP1BP3, HSF1, HSPH1, HTATSF1, HTT, HUWE1, HYPK, ICE1, IFI16, IFI35, IK, ILF2, ILF3, ILKAP, ILRUN, IMP3, INCENP, ING2, INO80, INO80B, INPP4A, INTS11, INTS12, INTS13, INTS3, INTS5, INTS6, INTS7, INTS9, IP6K1, IPO5, IPO7, IRAK1, IRF2BP1, IRF2BP2, IRF2BPL, IRS1, ISY1, ITCH, ITPA, IWS1, JMJD6, JPT1, JUN, JUNB, JUND, KANSL1, KANSL2, KANSL3, KAT7, KAZN, KCTD10, KCTD9, KDM1A, KDM1B, KDM2A, KDM3A, KDM3B, KDM4A, KDM4B, KDM5A, KDM5B, KDM5C, KEAP1, KHDC4, KHDRBS1, KHDRBS3, KHSRP, KIAA1143, KIF20A, KIF20B, KIF22, KIF23, KIF2A, KIF2C, KIF4A, KIN, KLF16, KLHDC2, KLHL7, KMT2A, KNL1, KPNA1, KPNA2, KPNA4, KPNB1, KRR1, L3MBTL3, LACTB2, LANCL2, LARP7, LAS1L, LCOR, LEO1, LGALS3, LIG1, LIG3, LIMD1, LIMD2, LIMK1, LIN37, LLPH, LMCD1, LMNA, LONP1, LOXL2, LPXN, LRIF1, LRP1, LRWD1, LSG1, LSM2, LTV1, LUC7L3, LYAR, LYRM4, LYSMD1, MACROH2A1, MACROH2A2, MAD1L1, MAEA, MAFF, MAFK, MAGED2, MAGOH, MAML1, MAML2, MAP2K3, MAP3K2, MAPK14, MAPK3, MAPK7, MAPKAPK2, MAPKAPK3, MARCKSL1, MASTL, MAX, MBD1, MBD2, MBD3, MBIP, MBNL1, MCM2, MCM3, MCM3AP, MCM4, MCM5, MCM6, MCM7, MCMBP, MCRS1, MDC1, MDFIC, MED1, MED10, MED13, MED15, MED19, MED25, MED27, MED29, MED4, MED6, MEF2D, MEFV, MESD, METTL1, METTL14, METTL16, METTL17, MFAP1, MGLL, MGMT, MICAL3, MIDEAS, MIER1, MIOS, MKI67, MLH1, MLLT1, MMS19, MNAT1, MNT, MORC2, MORC3, MORF4L1, MORF4L2, MPG, MPHOSPH10, MPHOSPH8, MRE11, MRFAP1, MRGBP, MRI1, MRPS26, MRTFA, MRTFB, MSANTD2, MSH2, MSH6, MSL1, MSRA, MTA1, MTA2, MTA3, MTIF3, MTMR3, MTREX, MVB12A, MYCBP2, MYEF2, MYG1, MYO1C, MYO6, NAA15, NAA38, NAALADL2, NABP2, NACC1, NANS, NAP1L4, NASP, NCAPD2, NCAPD3, NCAPG2, NCAPH, NCAPH2, NCBP1, NCBP2, NCOA2, NCOA3, NCOA5, NCOA6, NCOR1, NCOR2, NDC80, NEDD8, NEK1, NEK6, NEK7, NELFA, NELFB, NELFCD, NELFE, NF2, NFAT5, NFATC4, NFIC, NFIX, NFKB1, NFRKB, NFS1, NFX1, NFYA, NFYC, NHEJ1, NHP2, NIBAN2, NIFK, NIP7, NIPBL, NKAP, NKTR, NMD3, NME1, NMNAT1, NMRAL1, NOC2L, NOC3L, NOL4L, NOL6, NONO, NOP10, NOP14, NOP58, NOSIP, NOTCH2, NOTCH3, NPLOC4, NPM1, NR1H2, NR2C2, NR2C2AP, NR3C1, NRF1, NSA2, NSD1, NSD2, NSD3, NSFL1C, NSL1, NSMCE2, NSMCE4A, NSRP1, NSUN5, NTMT1, NUB1, NUCKS1, NUCLEOLIN, NUDCD1, NUDT15, NUDT16, NUDT21, NUF2, NUFIP2, NUMA1, NUP35, NUP42, NUP43, NUP50, NUP85, NUP98, NUSAP1, NXF1, NXT2, OARD1, OAS3, OGFOD1, OGT, ORC2, ORC3, ORC5, OSGEP, OVCA2, PAF1, PALM, PAPOLA, PARG, PARK7, PARN, PARP1, PARP2, PARP9, PATZ1, PAXX, PBRM1, PCBD1, PCBP1, PCBP2, PCF11, PCIF1, PCNA, PCNP, PDCD6, PDCL3, PDIA5, PDLIM5, PDS5A, PDS5B, PDXK, PELP1, PES1, PFKFB3, PGAM1, PGLS, PHAX, PHC1, PHC2, PHF10, PHF12, PHF23, PHF5A, PHF6, PHIP, PIAS4, PIK3C2A, PIMREG, PIN1, PIN4, PINX1, PIP4K2B, PIP5K1A, PKN2, PKNOX1, PLAA, PLEKHA1, PLEKHG3, PLRG1, PLXNA1, PM20D2, PML, PMS1, PMS2, PNISR, PNKP, PNN, POGK, POGLUT2, POGZ, POLA1, POLA2, POLD1, POLD2, POLD3, POLDIP3, POLE, POLR1A, POLR1C, POLR1E, POLR1F, POLR1G, POLR2A, POLR2B, POLR2C, POLR2D, POLR2E, POLR2F, POLR2G, POLR2H, POLR2I, POLR2L, POLR3A, POLR3C, POLR3D, POLR3E, POM121, POMP, POU2F1, POU2F2, PPHLN1, PPID, PPIE, PPIG, PPIL2, PPIL4, PPM1G, PPME1, PPP1CA, PPP1CB, PPP1R10, PPP1R8, PPP2CB, PPP2R5C, PPP3CA, PPP4C, PPP4R2, PPP4R3A, PPP4R3B, PPP6R3, PPWD1, PQBP1, PRC1, PRCC, PRDM10, PRDM2, PRIM2, PRKAA1, PRKD2, PRKDC, PRKRA, PRMT1, PRMT5, PRMT7, PRP4K, PRPF19, PRPF3, PRPF31, PRPF38A, PRPF4, PRPF40A, PRPF6, PRPF8, PRR14, PRRC2A, PSEN2, PSIP1, PSMA1, PSMA4, PSMA6, PSMB1, PSMB2, PSMB4, PSMB5, PSMB6, PSMB7, PSMC1, PSMC4, PSMD14, PSMD3, PSMD4, PSMD7, PSME3, PSME3IP1, PSME4, PSPC1, PTBP1, PTMA, PTPA, PTPN11, PTPN13, PTPN14, PTPN2, PTPN23, PTTG1IP, PUF60, PUM1, PURB, PUS1, PYCARD, PYGO2, PYM1, QKI, QRICH1, R3HDM2, RABGGTA, RACGAP1, RACK1, RAD18, RAD21, RAD23A, RAD23B, RAD50, RAE1, RAI1, RAI14, RALY, RAN, RANBP2, RANBP3, RANBP9, RAVER1, RB1, RBBP4, RBBP5, RBBP6, RBBP7, RBBP9, RBFOX2, RBIS, RBL2, RBM10, RBM12, RBM14, RBM15, RBM15B, RBM17, RBM22, RBM25, RBM3, RBM38, RBM39, RBM45, RBM5, RBM7, RBM8A, RBPJ, RBPMS, RBX1, RCC1, RCOR1, RCOR3, RDH14, RECQL, RELB, REPIN1, REXO1, REXO4, RFC1, RFC2, RFC3, RFC4, RFX1, RGS10, RIF1, RIOX2, RMP64, RNASEH2A, RNASEH2B, RNF113A, RNF14, RNF169, RNF2, RNF20, RNF40, RNH1, RNMT, RNPC3, RNPS1, RP9, RPA1, RPA2, RPF2, RPL27, RPP25L, RPRD1A, RPRD1B, RPS19, RPS19BP1, RPS6KA1, RPS6KA3, RPS6KA4, RPS6KB1, RRAGC, RREB1, RRM2B, RRP1, RRP1B, RRP36, RRP8, RRP9, RSBN1, RSBN1L, RSF1, RSL1D1, RSL24D1, RTCA, RTCB, RTRAF, RUNX1, RUVBL1, RUVBL2, RXRA, RXRB, RYBP, SAAL1, SAE1, SAFB, SAFB2, SAMHD1, SAP130, SAP18, SAP30BP, SAP30L, SART1, SART3, SBDS, SBF1, SCAF11, SCAF4, SCAF8, SCAPER, SCRIB, SCRN2, SDCBP, SDE2, SEC13, SEC14L2, SELENOO, SENP1, SENP3, SENP6, SENP7, SET, SETD1A, SETD1B, SETD7, SETDB1, SETX, SF1, SF3A1, SF3A3, SF3B1, SF3B2, SF3B3, SF3B5, SF3B6, SFPQ, SGPP1, SH3D19, SHC3, SIK3, SIN3A, SIRT1, SIRT2, SIRT6, SKIC3, SKIC8, SKP1, SLC4A1AP, SLFN11, SLTM, SLU7, SLX4, SMAD2, SMAD3, SMAD4, SMAD5, SMARCA1, SMARCA2, SMARCA4, SMARCA5, SMARCAD1, SMARCAL1, SMARCB1, SMARCC1, SMARCC2, SMARCD1, SMARCD2, SMARCE1, SMC1A, SMC2, SMC3, SMC4, SMC5, SMC6, SMG1, SMNDC1, SMTN, SMURF2, SNAP29, SNF8, SNIP1, SNRNP200, SNRNP40, SNRNP70, SNRPA, SNRPA1, SNRPB, SNRPB2, SNRPC, SNRPD3, SNW1, SOD1, SON, SOX12, SP1, SP100, SP110, SP3, SPAG5, SPAG7, SPC24, SPECC1, SPEN, SPIN1, SPTY2D1, SRA1, SRC, SRCAP, SREBF2, SREK1, SRF, SRI, SRPK1, SRPK2, SRRM1, SRRM2, SRRT, SRSF1, SRSF10, SRSF11, SRSF2, SRSF3, SRSF4, SRSF5, SRSF6, SRSF7, SRSF9, SS18L1, ST7, STAG1, STAMBP, STAT1, STAT3, STAT6, STAU2, STK17A, STK39, STK4, STUB1, STX6, SUB1, SUDS3, SUFU, SUGP1, SUGP2, SUMO1, SUPT16H, SUPT5H, SURF2, SURF6, SUZ12, SYAP1, SYF2, SYMPK, SYNE1, SYNPO2L, SYVN1, TAB1, TACC2, TADA1, TADA3, TAF1, TAF10, TAF15, TAF1C, TAF3, TAF4, TAF5L, TAF6, TAF8, TAF9, TAOK2, TARBP2, TARDBP, TASOR, TASOR2, TATDN1, TBK1, TBP, TBX3, TCEA1, TCEA2, TCEAL1, TCERG1, TCF12, TCF20, TCF3, TDP1, TDRD3, TEAD1, TELO2, TEP1, TERF2, TERF2IP, TFCP2, TFPT, TGOLN2, THOC1, THOC3, THOC5, THOC6, THOC7, THRAP3, THYN1, TIA1, TIMM50, TIMMDC1, TKT, TLE1, TLE4, TLE5, TMA16, TMEM201, TNFAIP8, TNIP1, TNPO1, TNRC18, TOE1, TONSL, TOP1, TOP2A, TOP2B, TOPBP1, TP53BP1, TPP2, TPX2, TRA2A, TRA2B, TRAPPC12, TRIM11, TRIM22, TRIM24, TRIM26, TRIM28, TRIM41, TRIP4, TRMT6, TRRAP, TSEN34, TSHZ3, TSLIG2, TSLIG3B, TSN, TSNAX, TSPYL1, TTC5, TTF1, TUT1, TXN, TXNRD1, U2AF1, U2AF2, U2SURP, UACA, UBA1, UBA2, UBA6, UBE2A, UBE2M, UBE2N, UBE2O, UBE2V1, UBE2V2, UBE2Z, UBE4A, UBL4A, UBLCP1, UBN1, UBP1, UBQLN1, UBQLN4, UBR4, UBR5, UBXN7, UCHL1, UCHL5, UGDH, UHRF1, UHRF2, UIMC1, UNC45A, UPF1, UPF3B, UPRT, URI1, UROD, USF2, USP10, USP11, USP24, USP3, USP36, USP39, USP48, USP7, UTP6, VCP, VEZT, VIRMA, VRK1, WAC, WAPL, WASHC4, WASHC5, WBP11, WBP4, WDHD1, WDR13, WDR18, WDR26, WDR3, WDR33, WDR4, WDR5, WDR55, WDR77, WIPF2, WIZ, WRAP53, WRN, WTAP, WWTR1, XAB2, XIAP, XPC, XPO1, XPO4, XPO5, XPOT, XRCC1, XRCC4, XRCC5, XRCC6, XRN2, YAP1, YLPM1, YWHAE, YY1, ZBED1, ZBTB1, ZBTB11, ZBTB21, ZBTB38, ZBTB4, ZC3H14, ZC3H18, ZC3H4, ZC3HC1, ZCCHC8, ZCCHC9, ZEB1, ZEB2, ZFHX3, ZFP91, ZFPM2, ZFTRAF1, ZGPAT, ZHX1, ZHX3, ZMIZ1, ZMIZ2, ZMYM3, ZMYND11, ZMYND8, ZNF143, ZNF148, ZNF207, ZNF217, ZNF22, ZNF24, ZNF281, ZNF318, ZNF326, ZNF512B, ZNF574, ZNF593, ZNF609, ZNF622, ZNF629, ZNF638, ZNF655, ZNF687, ZNF771, ZNF830, ZRANB2, ZWINT
Column: LSA-2023-02127_Supplemental_Data_1.xlsx-Whole-cell_proteomics-Nucleus

Genes (1457): AACS, AAGAB, AARS1, AASDHPPT, ABHD10, ABHD14B, ABHD5, ABI1, ABI2, ABL1, ABR, ACACA, ACIN1, ACLY, ACO1, ACOT1, ACOT7, ACTB, ACTC1, ACTG1, ACTN1, ACTR1A, ACTR1B, ACTR2, ACTR3, ACY1, ADA, ADD1, ADI1, ADK, ADSL, ADSS2, AFTPH, AGL, AGO1, AGO2, AGO3, AHCTF1, AHCY, AHNAK, AHSA1, AIMP1, AIMP2, AIP, AJUBA, AK1, AK2, AK5, AKAP10, AKAP13, AKAP9, AKR1B1, AKR1C1, AKR1D1, AKT1, AKT1S1, AKT2, ALAD, ALDH7A1, ALDH9A1, ALDOA, ALDOC, ALYREF, AMOT, AMOTL1, AMOTL2, AMPD2, AMPD3, ANAPC1, ANAPC2, ANAPC5, ANAPC7, ANXA7, AOX1, AP1B1, AP1G1, AP1M1, AP1S2, AP2A1, AP2A2, AP2B1, AP2M1, AP2S1, APAF1, APC, APIP, APLF, APPL1, APRT, ARAP1, ARAP3, ARCN1, ARF4, ARFGAP1, ARFGAP3, ARFGEF1, ARFGEF2, ARFIP1, ARHGAP1, ARHGAP10, ARHGAP12, ARHGAP17, ARHGAP18, ARHGAP22, ARHGAP23, ARHGAP29, ARHGAP31, ARHGAP35, ARHGAP5, ARHGDIA, ARHGEF1, ARHGEF10, ARHGEF11, ARHGEF12, ARHGEF17, ARHGEF18, ARHGEF2, ARHGEF7, ARIH1, ARPC1A, ARPC2, ARPC3, ARPC4, ARPC5, ARRB1, ASL, ASNS, ASPSCR1, ASS1, ATG13, ATG3, ATIC, ATOX1, ATP6V1A, ATP6V1B2, ATP6V1C1, ATP6V1D, ATP6V1E1, ATP6V1F, ATP6V1G1, ATP6V1H, ATXN10, AURKA, AURKB, BACH1, BAD, BAG3, BAG6, BAIAP2, BAIAP2L1, BANF1, BCAR1, BCAT1, BCL10, BCR, BHMT, BICD1, BID, BIRC2, BIRC5, BLMH, BLOC1S1, BLOC1S3, BLOC1S4, BLVRA, BLVRB, BPNT1, BRAF, BRK1, BRPF3, BUB1, BUB1B, BUB3, C1QBP, CAB39, CAD, CALD1, CALM1, CALR, CAMK2D, CAMK2G, CAPN1, CAPN2, CAPNS1, CAPRIN1, CAPZA1, CAPZA2, CAPZB, CARHSP1, CARM1, CARS1, CARS2, CASC3, CASK, CASP1, CASP2, CASP3, CASP6, CASP8, CAST, CAT, CBL, CBR1, CBR3, CBS, CCDC88A, CCN2, CCNB1, CCNB2, CCND1, CCS, CCT2, CCT3, CCT4, CCT5, CCT6A, CCT7, CCT8, CDA, CDC16, CDC20, CDC23, CDC26, CDC27, CDC37, CDC42, CDCA3, CDCA8, CDK1, CDK2, CDK4, CDK5, CDK5RAP2, CDK6, CDKN1A, CDKN1B, CDKN2A, CDKN2C, CDO1, CENPC, CENPE, CENPF, CENPU, CEP135, CEP192, CEP250, CEP290, CEP41, CEP43, CEP57, CEP76, CEP89, CERT1, CETN2, CHAF1B, CHM, CHMP1B, CHMP2A, CHMP2B, CHMP3, CHMP4B, CHMP5, CHMP6, CHMP7, CHP1, CHUK, CKAP5, CKB, CLASP1, CLASP2, CLINT1, CLIP1, CLNS1A, CLTA, CLTC, CLU, CMBL, CMPK1, CNBP, CNDP2, CNOT10, CNOT12, CNOT2, CNOT3, CNOT4, CNOT7, CNOT8, COG2, COG5, COPA, COPB1, COPB2, COPE, COPG1, COPG2, COPZ1, COX19, CPAP, CPNE3, CRK, CRKL, CRMP1, CRYAB, CRYL1, CRYZ, CRYZL1, CSK, CSNK1A1, CSNK1D, CSNK1E, CSNK2A1, CSNK2A2, CSNK2B, CTBP1, CTH, CTNNA1, CTNNB1, CTNNBIP1, CTNND1, CTPS1, CTPS2, CTU1, CUL1, CUL2, CUL5, CUL7, CYCS, CYLD, DAAM1, DARS1, DAXX, DBNL, DCK, DCP1A, DCP1B, DCPS, DCTD, DCTN1, DCTN2, DCTN3, DCTN4, DCTN5, DCTN6, DCTPP1, DDHD2, DDX20, DDX41, DDX6, DENND4C, DES, DFFA, DGKA, DGKQ, DHFR, DHPS, DHX36, DHX9, DIAPH2, DIAPH3, DICER1, DIS3, DLC1, DLG1, DMD, DNAJA1, DNAJA2, DNAJA3, DNAJB1, DNAJB2, DNAJB4, DNAJB6, DNAJC2, DNM1L, DNM2, DOCK1, DOCK6, DOHH, DOK1, DPP7, DPP9, DPYD, DPYSL2, DPYSL3, DPYSL4, DTNBP1, DTYMK, DUSP23, DUSP3, DVL2, DYNC1H1, DYNC1I2, DYNC1LI2, DYNC2H1, DYNLL1, DYNLL2, ECHDC1, EDC3, EDC4, EEA1, EEF1A1, EEF1B2, EEF1D, EEF1E1, EEF1G, EEF2, EEF2K, EGLN1, EHHADH, EIF1AX, EIF2AK2, EIF2B1, EIF2B2, EIF2B3, EIF2B4, EIF2B5, EIF2S1, EIF2S2, EIF2S3, EIF3A, EIF3B, EIF3C, EIF3D, EIF3E, EIF3F, EIF3G, EIF3H, EIF3I, EIF3J, EIF3K, EIF4A1, EIF4A2, EIF4A3, EIF4B, EIF4E, EIF4E2, EIF4EBP1, EIF4ENIF1, EIF4G1, EIF4G2, EIF4G3, EIF4H, EIF5, EIF5A, EIF5B, ELAVL1, ELMO2, ENAH, ENO1, ENO2, ENO3, ENOPH1, EPB41L1, EPRS1, EPS15, ERCC6L, ERF, ETF1, EVL, EXOC5, EXOC7, EXOSC1, EXOSC2, EXOSC3, EXOSC4, EXOSC5, EXOSC6, EXOSC7, EXOSC8, EXOSC9, EZR, FADD, FAF1, FAH, FAHD1, FARP1, FARP2, FARSA, FARSB, FASN, FAU, FBLIM1, FBXO7, FER, FERMT2, FGD1, FGD4, FGF2, FGFR1OP2, FHL1, FKBP1A, FKBP4, FLAD1, FLNA, FLNB, FLNC, FMN2, FOSL1, FPGS, FSCN1, FTH1, FTL, G3BP1, G6PD, GABARAPL2, GALE, GALK1, GALT, GAMT, GAPDH, GAPVD1, GART, GBE1, GBP1, GCLC, GCLM, GDI1, GDI2, GEMIN4, GEMIN5, GEMIN6, GEMIN7, GEMIN8, GFPT1, GFPT2, GGCT, GGH, GGPS1, GIPC1, GK, GLRX, GLS, GLUL, GMIP, GMPR2, GMPS, GNAI2, GNAS, GNE, GNL1, GNPNAT1, GOLGA3, GOLPH3, GOT1, GPCPD1, GPD1L, GPI, GPSM1, GPX1, GPX4, GRB10, GRB2, GRHPR, GSK3A, GSK3B, GSN, GSPT2, GSR, GSS, GSTM2, GSTM3, GSTO1, GSTP1, GTPBP1, GUK1, GYG1, GYS1, HABP4, HARS1, HAUS2, HDAC1, HDAC5, HEBP1, HERC1, HERC4, HGS, HK1, HK2, HMBS, HMGA1, HMGCS1, HNRNPC, HNRNPD, HOMER3, HPRT1, HRAS, HSP90AA1, HSP90AB1, HSP90B1, HSPA14, HSPA1A, HSPA2, HSPA4, HSPA4L, HSPA6, HSPA8, HSPB1, HSPD1, HSPH1, HTRA1, HTT, IARS1, IDE, IDH1, IDI1, IFI16, IFI35, IFIT3, IGF2BP1, IGF2BP2, IGF2BP3, IKBKB, IKBKG, ILK, IMPA1, IMPDH1, IMPDH2, INCENP, INPP1, INPP5K, INPPL1, IP6K1, IRAK1, IRAK4, IREB2, IRF3, IRF9, IRS1, IRS2, ISCU, ISG15, IST1, ISYNA1, ITCH, ITPA, JAK1, JUN, JUP, KARS1, KCTD5, KHSRP, KIF11, KIF15, KIF22, KIF23, KIF2A, KIF2C, KIF3A, KIF3B, KIF3C, KIF4A, KIFAP3, KLC1, KLC2, KNTC1, KPNA1, KPNA2, KPNA3, KPNA4, KPNB1, LANCL2, LARP4B, LARS1, LDHA, LDHB, LIMK1, LIMS1, LIMS2, LMNA, LMOD1, LRRFIP1, LSG1, LSM1, LSM2, LSM3, LSM4, LSM6, LSM7, LTA4H, LYN, LYPLA1, LZTS1, MAD1L1, MAGOH, MALT1, MAP1A, MAP1B, MAP1LC3A, MAP1S, MAP2K1, MAP2K2, MAP2K3, MAP2K4, MAP3K2, MAP3K3, MAP3K7, MAPK1, MAPK14, MAPK3, MAPK7, MAPK8, MAPKAPK2, MAPKAPK3, MAPRE1, MAT2A, MAT2B, MCCC1, MCCC2, MCM3AP, MCM7, MDH1, ME1, MECP2, MEFV, MEMO1, METAP1, METAP2, MGRN1, MIB1, MICALL2, MINK1, MIS12, MLST8, MMADHC, MOB1B, MOCS2, MOCS3, MORC2, MOV10, MRI1, MT2A, MTAP, MTHFD1, MTM1, MTMR1, MTMR14, MTMR2, MTMR3, MTMR6, MTOR, MTPN, MTR, MTRR, MVB12A, MVD, MVK, MYD88, MYH11, MYH9, MYL3, MYL6, MYL6B, MYL9, MYLK, MYO10, MYO1C, MYO6, MYO9B, N4BP2, NADSYN1, NAMPT, NANS, NAPA, NARS1, NAT1, NBR1, NCAPD2, NCAPG, NCAPH, NCBP1, NCBP2, NCDN, NCK1, NCK2, NCKIPSD, NDC80, NDE1, NDEL1, NDRG1, NEDD1, NEDD4, NEDD4L, NEDD8, NEK6, NEK9, NFATC4, NFKB1, NFKB2, NFKBIB, NFS1, NFU1, NIBAN2, NIPSNAP3A, NISCH, NME1, NMT1, NMT2, NNMT, NOL3, NOSIP, NPEPPS, NPLOC4, NPM1, NQO1, NSF, NSL1, NT5C, NT5C2, NT5DC3, NUBP1, NUDC, NUDT1, NUDT11, NUDT15, NUDT4, NUDT5, NUF2, NUMA1, NUP107, NUP133, NUP160, NUP214, NUP37, NUP42, NUP43, NUP85, NUP88, NUP98, NUTF2, NXF1, NXN, OAS3, OCRL, ODF2, OFD1, OGT, OPTN, OSBPL3, OSBPL6, PABPC1, PACS1, PACSIN2, PAFAH1B1, PAFAH1B2, PAFAH1B3, PAICS, PAIP1, PAK1, PAK2, PAPSS1, PAPSS2, PARD3, PARG, PARK7, PARN, PARP9, PARVA, PARVB, PATL1, PAXBP1, PBXIP1, PC, PCBD1, PCBP2, PCBP3, PCCA, PCCB, PCM1, PCNT, PCYT1A, PDCD10, PDCD11, PDCD4, PDCD6IP, PDE5A, PDE6D, PDE8A, PDLIM5, PDPK1, PDS5A, PDS5B, PDXK, PDXP, PDZD11, PEX1, PEX19, PEX5, PEX6, PFAS, PFDN4, PFKFB3, PFKL, PFKM, PFKP, PFN1, PGAM1, PGD, PGK1, PGLS, PGM1, PGM2, PGM2L1, PGM3, PHAX, PHGDH, PHKA1, PHKA2, PHKG2, PHPT1, PI4K2A, PI4KA, PI4KB, PIK3C2A, PIK3C3, PIK3R1, PIK3R2, PIK3R4, PIP4K2A, PIP4K2B, PIP5K1A, PKM, PLCB3, PLCB4, PLCD1, PLCD3, PLCG1, PLCH1, PLEC, PLEK, PLEKHG2, PLEKHG5, PLK1, PMF1, PML, PMM1, PMM2, PMVK, PNP, PNPO, POLR1C, POLR1D, POLR2E, POLR2F, POLR2H, POLR2L, POLR3A, POLR3B, POLR3C, POLR3D, POLR3E, POLR3F, POMP, PPA1, PPAT, PPCS, PPIA, PPIP5K2, PPM1A, PPM1B, PPM1F, PPP1CA, PPP1CC, PPP2CA, PPP2CB, PPP2R1A, PPP2R2A, PPP2R5D, PPP3CA, PPP3CB, PPP3CC, PPP3R1, PPP5C, PPP6C, PPT1, PRDX1, PRDX2, PRDX5, PRDX6, PREPL, PRKAA1, PRKAB1, PRKAB2, PRKACA, PRKACB, PRKAG1, PRKAR1A, PRKAR1B, PRKAR2A, PRKAR2B, PRKCA, PRKCD, PRKCI, PRKD1, PRKDC, PRKG1, PRKRA, PRMT1, PRMT5, PRMT7, PRPS1, PRTFDC1, PSAT1, PSIP1, PSMA2, PSMA3, PSMA4, PSMA5, PSMA6, PSMA7, PSMB1, PSMB2, PSMB3, PSMB4, PSMB5, PSMB6, PSMB7, PSMB8, PSMB9, PSMC1, PSMC2, PSMC3, PSMC4, PSMC5, PSMC6, PSMD1, PSMD10, PSMD11, PSMD12, PSMD13, PSMD14, PSMD2, PSMD3, PSMD4, PSMD5, PSMD6, PSMD7, PSMD8, PSMD9, PSME1, PSME2, PSME3, PSME4, PSMF1, PSPH, PSRC1, PSTPIP2, PTGES3, PTK2, PTPN11, PTPN12, PTS, PUM1, PYCARD, PYGL, QDPR, RAB14, RAB1A, RAB24, RAB3B, RAB5A, RAB6A, RABGAP1, RAC1, RAC2, RACGAP1, RAD21, RAF1, RALBP1, RALGAPA1, RAN, RANBP10, RANBP2, RANBP9, RANGAP1, RAP1A, RAP1B, RAP2A, RAP2B, RAP2C, RAPGEF1, RARS1, RASA1, RASA4, RASGRF2, RB1CC1, RBM38, RBM8A, RBX1, RCC2, REL, RELA, RELB, RFK, RHEB, RHOA, RHOB, RHOG, RICTOR, RIGI, RILPL1, RIPK1, RIPK2, RNF25, RNPS1, ROCK1, ROCK2, RPE, RPIA, RPL10, RPL10A, RPL11, RPL12, RPL13, RPL13A, RPL14, RPL15, RPL17, RPL18, RPL18A, RPL19, RPL21, RPL22, RPL23, RPL23A, RPL24, RPL26, RPL27, RPL27A, RPL28, RPL29, RPL3, RPL30, RPL31, RPL32, RPL34, RPL35, RPL35A, RPL36, RPL36A, RPL37, RPL37A, RPL38, RPL39, RPL4, RPL5, RPL6, RPL7, RPL7A, RPL8, RPLP0, RPLP1, RPLP2, RPS10, RPS11, RPS12, RPS13, RPS14, RPS15, RPS15A, RPS16, RPS17, RPS18, RPS19, RPS2, RPS20, RPS21, RPS23, RPS24, RPS25, RPS26, RPS27, RPS27A, RPS28, RPS29, RPS3, RPS3A, RPS4X, RPS5, RPS6, RPS6KA1, RPS6KA3, RPS6KB1, RPS7, RPS8, RPS9, RPSA, RPTOR, RRM1, RRM2, RRP1B, RSU1, S100A13, S100A16, S100A6, SAR1B, SARM1, SART1, SAV1, SCLY, SCPEP1, SDCCAG8, SEC13, SEC16A, SEC23A, SEC24A, SEC24B, SEC24C, SEC24D, SEC31A, SEH1L, SELENBP1, SERF2, SERPINB6, SERPINB8, SERPINB9, SET, SFN, SGK3, SH3D19, SH3KBP1, SH3RF1, SHARPIN, SHC1, SHC3, SHMT1, SIKE1, SIPA1, SKA2, SKP1, SMAD2, SMAD3, SMAD4, SMAD5, SMC1A, SMC2, SMC3, SMC4, SMG1, SMG6, SMG7, SMG8, SMG9, SMS, SMURF2, SNF8, SNRPB, SNRPD1, SNRPD2, SNRPD3, SNRPE, SNRPF, SNRPG, SNUPN, SNX1, SNX15, SNX17, SNX27, SNX3, SNX33, SOD1, SORBS3, SOS1, SPC24, SPC25, SPDL1, SPHK1, SPR, SPTAN1, SPTBN1, SQSTM1, SRC, SRGAP1, SRI, SRM, SRP14, SRP19, SRP54, SRP68, SRP72, SRP9, SRRM1, SRXN1, SSNA1, ST13, STAG1, STAG2, STAM, STAM2, STARD13, STAT1, STAT2, STAT3, STAT5B, STAT6, STK24, STK3, STK4, STMN1, STRAP, STUB1, STXBP1, STXBP2, STXBP3, SUGT1, SYDE1, SYNC, SYNJ1, SYNJ2, TAB1, TAB2, TALDO1, TANK, TAOK1, TARBP2, TARS1, TAX1BP1, TBC1D1, TBK1, TCP1, TGS1, THY1, TICAM1, TJP1, TJP2, TK1, TKT, TLE1, TLN1, TNPO1, TNRC6A, TNRC6B, TNRC6C, TOLLIP, TOM1, TOP2B, TPI1, TPM1, TPM2, TPM3, TPM4, TPMT, TPP2, TRADD, TRAF2, TRAF3, TRAF6, TRAPPC3, TRIM21, TRIM24, TRIM25, TRIM32, TRIM56, TRIO, TRIP10, TSC1, TSC2, TTN, TUBA1A, TUBA4A, TUBB, TUBB4B, TUBG1, TUBGCP2, TUBGCP3, TUBGCP4, TUBGCP6, TXLNG, TXN, TXNDC17, TXNIP, TXNRD1, TYMP, TYMS, UAP1, UBA7, UBAP1, UBE2A, UBE2C, UBE2D1, UBE2D3, UBE2E1, UBE2G2, UBE2L6, UBE2M, UBE2N, UBE3A, UBL4A, UBQLN4, UBR1, UCHL1, UCHL5, UCK2, UGDH, UGP2, UMPS, UNC119, UNC13B, UPF1, UPF2, UPF3B, UROD, UROS, USP7, USP8, USP9X, VARS1, VASP, VAV2, VCL, VCP, VIM, VPS25, VPS26A, VPS26B, VPS28, VPS29, VPS35, VPS36, VPS41, VPS4A, VPS4B, VRK1, VTA1, WARS1, WASF2, WASL, WDFY1, WDR1, WDR44, WDR77, WDTC1, WIPF1, WIPF2, WIPI2, WWTR1, XIAP, XPNPEP1, XPO1, XPO5, XRCC4, XRCC5, XRCC6, XRN1, YAP1, YARS1, YES1, YKT6, YWHAB, YWHAE, YWHAG, YWHAH, YWHAQ, YWHAZ, ZFP36L1, ZMYM2, ZNF106, ZW10, ZWINT
Column: LSA-2023-02127_Supplemental_Data_1.xlsx-Whole-cell_proteomics-Cyotosol

Genes (117): ADAMTSL1, ALDH3A2, AMFR, ARSA, ARSB, ARSJ, ATL1, ATL2, ATL3, ATP2A2, AUP1, B2M, CALR, CANX, CERCAM, CES2, CNPY3, COL11A1, COL12A1, COL15A1, COL16A1, COL18A1, COL1A1, COL1A2, COL2A1, COL3A1, COL4A1, COL5A1, COL5A2, COL6A1, COL6A2, COL6A3, COL7A1, COL8A1, COLGALT1, COLGALT2, CTSC, CYB5A, CYP51A1, DERL1, DERL2, DHCR7, DNAJC3, DPM1, DPM3, EDEM2, EDEM3, EOGT, ERLEC1, ERLIN1, ERLIN2, ERO1A, ERP44, ESD, FKBP10, FKBP14, GAS6, GBF1, GPX7, H6PD, HERPUD1, HMGCR, HMOX1, HSP90B1, HSPA5, ITPR3, MINPP1, MYDGF, P3H1, P3H2, P4HA1, P4HA2, P4HA3, P4HB, PDGFC, PDIA3, PDIA5, PDIA6, PLAUR, POGLUT1, POGLUT2, POGLUT3, POR, PREB, PRKCSH, PTGS2, RCN1, RCN2, RCN3, RNASET2, RNF170, RTN3, RTN4, SEC61A1, SEC61B, SEC62, SEC63, SEL1L, SERPINH1, SPAST, SQLE, SREBF2, SSR1, SSR3, SSR4, STIM1, STIM2, STX17, SUMF1, SYVN1, THBS1, TOR1A, TXNDC5, UBAC2, UBE2J1, UGGT2, WNT5B
Column: LSA-2023-02127_Supplemental_Data_1.xlsx-Whole-cell_proteomics-ER

Genes (690): AARS2, AASS, ABCB10, ABCB6, ABCB7, ABCD1, ABCD3, ABHD10, ABHD11, ACAA1, ACAA2, ACACA, ACAD10, ACAD8, ACAD9, ACADM, ACADSB, ACADVL, ACAT1, ACLY, ACO2, ACOT13, ACOT7, ACOT9, ACSF2, ACSF3, ACSL1, AFG3L2, AGK, AGPAT5, AHCYL1, AIFM1, AK2, AK3, AK4, AKAP1, AKAP10, AKR7A2, ALAS1, ALDH18A1, ALDH1B1, ALDH1L2, ALDH2, ALDH3A2, ALDH4A1, ALDH6A1, ALDH7A1, ALDH9A1, ALKBH7, APEX1, APOO, APOOL, ARF5, ARL2, ARMCX1, ARMCX2, ARMCX3, ATAD1, ATAD3A, ATAD3B, ATP5F1A, ATP5F1B, ATP5F1C, ATP5F1D, ATP5F1E, ATP5IF1, ATP5ME, ATP5MF-PTCD1, ATPAF2, AUH, AURKAIP1, BAD, BAK1, BAX, BCAT2, BCKDHA, BCKDHB, BCKDK, BCL2L1, BCL2L13, BCS1L, BID, BLOC1S1, BNIP3, BNIP3L, BOLA1, BPHL, C1QBP, C8orf82, CARS2, CASP3, CASP8, CAT, CBR3, CCDC51, CCDC90B, CDK5RAP1, CEP89, CHCHD1, CHCHD2, CHCHD3, CHCHD4, CHCHD5, CHCHD6, CHCHD7, CISD1, CISD3, CLPB, CLPP, CLPX, CMC1, CMC2, COA3, COA4, COA6, COA7, COASY, COMT, COQ5, COQ6, COQ8B, COQ9, COX11, COX17, COX19, COX20, COX4I1, COX5A, COX5B, COX6B1, COX6C, COX7A2, COX7A2L, COX7C, COXFA4, CPOX, CPT1A, CPT2, CRAT, CROT, CRYZ, CS, CYB5B, CYB5R3, CYC1, CYCS, CYP27A1, D2HGDH, DAP3, DARS2, DBI, DBT, DCAKD, DCXR, DDX28, DECR1, DHODH, DHRS1, DHRS4, DHRS7B, DHTKD1, DHX30, DIABLO, DLAT, DLD, DLST, DMAC2, DNAJA3, DNAJC11, DNAJC15, DNAJC19, DNLZ, DNM1L, DTYMK, DUS2, DUT, EARS2, ECH1, ECHDC1, ECHS1, ECI1, ECI2, ECSIT, EHHADH, ELAC2, ENDOG, ERAL1, ETFA, ETFB, ETFDH, ETHE1, EXD2, EXOG, FAHD1, FAHD2A, FAM162A, FARS2, FASN, FASTKD2, FASTKD4, FASTKD5, FDPS, FDX1, FDX2, FDXR, FECH, FH, FIS1, FKBP10, FKBP8, FLAD1, FOXRED1, FPGS, FTH1, FUNDC2, GADD45GIP1, GATB, GATC, GCDH, GCSH, GFER, GFM1, GFM2, GHITM, GLOD4, GLRX2, GLRX5, GLS, GLUD1, GOLPH3, GOT2, GPD2, GPT2, GPX1, GPX4, GRHPR, GRPEL1, GRPEL2, GRSF1, GSR, GSTK1, GTPBP10, GTPBP3, GUF1, GUK1, HADH, HADHA, HADHB, HAGH, HARS2, HCCS, HDHD5, HEBP1, HIBADH, HIBCH, HINT1, HINT2, HINT3, HMGCL, HSCB, HSD17B10, HSD17B4, HSDL1, HSDL2, HSPA9, HSPD1, HSPE1, HTATIP2, HTRA2, IARS2, IBA57, IDE, IDH2, IDH3A, IDH3B, IDH3G, IDI1, IMMT, ISCA1, ISCA2, ISCU, ISOC2, IVD, KGD4, KYAT3, LACTB, LACTB2, LAP3, LARS2, LDHB, LETM1, LIG3, LONP1, LRPPRC, LYPLA1, LYRM2, LYRM4, LYRM7, MAIP1, MARCHF5, MARS2, MAVS, MCAT, MCCC1, MCCC2, MCEE, MCRIP2, MCU, MCUB, MCUR1, MDH2, ME2, MECR, METTL15, METTL17, METTL5, MFF, MFN1, MFN2, MGARP, MGME1, MGST1, MICU1, MICU2, MICU3, MIEF1, MIMS2, MIPEP, MIX23, MLYCD, MMAB, MMADHC, MPST, MRM3, MRPL1, MRPL10, MRPL11, MRPL12, MRPL13, MRPL14, MRPL15, MRPL16, MRPL17, MRPL18, MRPL19, MRPL2, MRPL20, MRPL21, MRPL22, MRPL23, MRPL24, MRPL27, MRPL28, MRPL3, MRPL30, MRPL32, MRPL33, MRPL34, MRPL35, MRPL37, MRPL38, MRPL39, MRPL4, MRPL40, MRPL41, MRPL42, MRPL43, MRPL44, MRPL45, MRPL46, MRPL47, MRPL48, MRPL49, MRPL50, MRPL51, MRPL52, MRPL53, MRPL54, MRPL55, MRPL57, MRPL58, MRPL9, MRPS10, MRPS12, MRPS14, MRPS15, MRPS16, MRPS18A, MRPS18B, MRPS2, MRPS21, MRPS22, MRPS23, MRPS25, MRPS26, MRPS27, MRPS28, MRPS30, MRPS31, MRPS34, MRPS35, MRPS5, MRPS6, MRPS7, MRPS9, MRRF, MSRA, MSRB2, MSRB3, MT-ATP8, MT-CO2, MTCH1, MTCH2, MTERF4, MTFMT, MTFR1L, MTG1, MTHFD1L, MTHFD2, MTIF2, MTIF3, MTO1, MTPAP, MTRF1, MTRF1L, MTX1, MTX2, MTX3, MYO19, NADK2, NARS2, NAXD, NAXE, NBR1, NDUFA10, NDUFA11, NDUFA12, NDUFA13, NDUFA2, NDUFA3, NDUFA5, NDUFA6, NDUFA7, NDUFA8, NDUFA9, NDUFAF1, NDUFAF2, NDUFAF3, NDUFAF4, NDUFAF8, NDUFB1, NDUFB10, NDUFB11, NDUFB4, NDUFB5, NDUFB6, NDUFB7, NDUFB8, NDUFB9, NDUFC2, NDUFS1, NDUFS2, NDUFS3, NDUFS4, NDUFS5, NDUFS6, NDUFS7, NDUFS8, NDUFV1, NDUFV2, NFS1, NFU1, NIF3L1, NIPSNAP1, NIPSNAP2, NIPSNAP3A, NIT1, NIT2, NLN, NLRX1, NME3, NME4, NNT, NOA1, NRDC, NSUN2, NSUN4, NT5DC2, NT5DC3, NUBPL, NUDT19, NUDT2, NUDT5, NUDT9, OAT, OCIAD1, OCIAD2, OGDH, OPA1, OPA3, OSBPL1A, OSGEPL1, OXA1L, OXCT1, OXLD1, OXR1, OXSM, PAICS, PARK7, PC, PCBD2, PCCA, PCCB, PCK2, PDE12, PDF, PDHA1, PDHB, PDHX, PDK1, PDP1, PDPR, PDSS2, PEX11B, PGAM5, PHB1, PHB2, PISD, PITRM1, PLGRKT, PLPBP, PLSCR3, PMPCA, PMPCB, PNKD, PNPO, PNPT1, POLB, POLDIP2, POLG, POLRMT, PPA2, PPIF, PPOX, PPTC7, PRDX2, PRDX3, PRDX4, PRDX5, PRDX6, PREPL, PRKACA, PTCD3, PTGES2, PTGR3, PTPMT1, PTRH1, PTRH2, PUS1, PYCR1, PYCR2, QDPR, QRSL1, QTRT1, RAB24, RARS2, RCC1L, RDH13, RDH14, REXO2, RFK, RHOT1, RHOT2, RIDA, RMDN1, RMDN3, RMND1, RNASEH1, ROMO1, RPIA, RPUSD3, RPUSD4, SAMM50, SARDH, SARS2, SCO1, SCO2, SCP2, SDHA, SDHB, SELENOO, SFXN1, SFXN3, SHMT2, SLC25A1, SLC25A11, SLC25A12, SLC25A13, SLC25A16, SLC25A20, SLC25A22, SLC25A24, SLC25A3, SLC25A4, SLC25A46, SLC25A5, SLC25A6, SLC30A9, SLIRP, SMIM20, SNAP29, SND1, SOD1, SOD2, SPG7, SPIRE1, SPR, SPTLC2, SQOR, SSBP1, STARD7, STOM, STOML2, STX17, SUCLA2, SUCLG1, SUCLG2, SUOX, SUPV3L1, TACO1, TARS2, TFAM, TFB1M, TFB2M, TIMCC, TIMM10, TIMM13, TIMM17A, TIMM21, TIMM23, TIMM29, TIMM44, TIMM50, TIMM8A, TIMM8B, TIMM9, TIMMDC1, TMEM11, TMEM126A, TMEM65, TMLHE, TOMM20, TOMM22, TOMM34, TOMM40, TOMM5, TOMM6, TOMM70, TOP3A, TRAP1, TRIAP1, TRIT1, TRMT1, TRMT10C, TRMT5, TRNT1, TRUB2, TSFM, TST, TTC19, TUFM, TXNRD1, TXNRD2, UQCC2, UQCRB, UQCRC1, UQCRC2, UQCRFS1, UQCRH, UQCRQ, VARS2, VDAC1, VDAC2, VDAC3, VWA8, WARS2, XPNPEP3, YARS2, YME1L1, YRDC
Column: LSA-2023-02127_Supplemental_Data_1.xlsx-Whole-cell_proteomics-MitoCarta_3

Paper: PMC10272782
